Source: Rummagene, which extracts columns of genes from supplementary tables. Genes are given as human symbols even where the study used another organism, and not in the table's order.

Genes (18): EXO1, KIF14, SGO1, NUF2, KIF18A, NEK2, TOP2A, BIRC5, CCNB2, CDK1, CENPF, CENPA, TTK, ASPM, HJURP, NDC80, CDCA3, GAPDH
Column: bgaf019_suppl_supplementary_tables_s1-s2.docx-0-Target

Paper: PMC12137899
